Source: Rummagene, which extracts columns of genes from supplementary tables. Genes are given as human symbols even where the study used another organism, and not in the table's order.

Genes (22): BGN CD33 CDH15 CPXM1 CST5 DEFB4B GDF2 MMP7 NID2 NMNAT1 NPM1 NPPC OPTC PCDH17 PON2 PRSS27 PTN SDC4 SFRP1 SMOC2 SRP14 SSC4D
Column: 41398_2026_4261_MOESM3_ESM.xlsx-Before_correction_ASD_vs_CTRL-Protein_name

Genes (21): BGN CD33 CDH15 CPXM1 CST5 GDF2 MMP7 NID2 NMNAT1 NPM1 NPPC OPTC PCDH17 PON2 PRSS27 PTN SDC4 SFRP1 SMOC2 SRP14 SSC4D
Column: 41398_2026_4261_MOESM3_ESM.xlsx-Before_correction_ASD_vs_CTRL-Ensembl_ID

Genes (33): APP BGN CCL5 CD33 CDH15 CPXM1 CST5 CXCL1 DEFB4B DKKL1 GDF2 HAGH HBEGF MMP10 MMP7 NID2 NMNAT1 NPM1 NPPC OPTC PCDH17 PDGFA PON2 PRSS27 PTN SDC4 SERPINA9 SERPINE1 SFRP1 SMOC2 SRP14 SSC4D TGFB1
Column: 41398_2026_4261_MOESM3_ESM.xlsx-After_correction_ASD_vs_CTRL-Protein_name

Genes (31): APP BGN CD33 CDH15 CPXM1 CST5 CXCL1 DKKL1 GDF2 HAGH HBEGF MMP10 MMP7 NID2 NMNAT1 NPM1 NPPC OPTC PCDH17 PDGFA PON2 PRSS27 PTN SDC4 SERPINA9 SERPINE1 SFRP1 SMOC2 SRP14 SSC4D TGFB1
Column: 41398_2026_4261_MOESM3_ESM.xlsx-After_correction_ASD_vs_CTRL-Ensembl_ID

Genes (506): ACAN ACE2 ACP5 ACVRL1 ADAM15 ADAM22 ADAM23 ADGRB3 ADGRE2 ADGRE5 ADGRG2 ADM AGER AGRP AIFM1 ALCAM AMBP AMIGO2 ANG ANGPT2 ANGPTL1 ANGPTL3 ANGPTL7 ANPEP ANXA11 AOC3 APEX1 APLP1 APOM AREG ARHGAP1 ARHGEF12 ASAH2 ASGR1 AXIN1 AXL B4GALT1 B4GAT1 BACH1 BAMBI BANK1 BCAM BCAN BCR BOC BST2 C1QTNF1 C2 CA12 CA13 CA14 CADM3 CANT1 CASP3 CBL CBLIF CCL14 CCL15 CCL16 CCL18 CCL20 CCL25 CCL27 CCN3 CD109 CD163 CD1C CD200R1 CD209 CD28 CD2AP CD300C CD300LG CD302 CD38 CD40 CD58 CD6 CD69 CD79B CD83 CD93 CDH1 CDH15 CDH17 CDH2 CDH3 CDH5 CDH6 CDNF CDON CERT1 CETN2 CHRDL2 CLEC10A CLEC11A CLEC14A CLEC1A CLEC1B CLEC4C CLEC7A CLMP CLSTN2 CLSTN3 CLUL1 CNTN1 CNTN2 CNTN4 CNTN5 CNTNAP2 COL18A1 COL4A1 COLEC12 COMP CPA2 CPB1 CPM CR2 CRADD CRH CRIM1 CRISP2 CRKL CRTAC1 CRTAM CSF1 CSF2RA CST3 CST5 CST6 CTRC CTSF CTSO CTSZ CX3CL1 CXADR CXCL11 CXCL16 DAB2 DAPP1 DCBLD2 DCN DCTN1 DCTN2 DDC DDR1 DECR1 DIABLO DKK3 DLK1 DNER DPP10 DPP4 DPP6 DRAXIN DSC2 DSG3 EDA2R EFEMP1 EFNA4 EGFR EIF4G1 ENG ENPP2 ENTPD5 ENTPD6 EPHA10 EPHB4 ERBIN F11 F11R F3 F7 FABP4 FABP9 FAM3B FAM3C FAS FCER2 FCN2 FCRL1 FCRL6 FETUB FGF19 FGFR2 FGR FHIT FKBP5 FLI1 FLRT2 FLT3LG FOXO1 FRZB FUCA1 FXYD5 GAL GALNT2 GAS6 GCNT1 GDF15 GDF2 GFRA1 GFRA2 GFRA3 GGT5 GHRL GLO1 GP6 GPNMB GRAP2 GRN HAO1 HAVCR1 HAVCR2 HCLS1 HEXIM1 HMOX1 HMOX2 HNMT HPGDS HS3ST3B1 HS6ST1 HSD11B1 HSPG2 ICA1 ICAM1 ICAM2 IDUA IFNLR1 IGF2R IGFBP2 IGFBP3 IGFBP6 IGFBP7 IGFBPL1 IGSF3 IKBKG IL10RB IL12B IL12RB1 IL15 IL17D IL17RA IL17RB IL18BP IL18R1 IL1R1 IL1R2 IL2RA IL32 IL36R IL3RA IL4R IL6R IL7R IMPA1 INHBC INPPL1 IRAK1 IRAK4 ISLR2 ITGA5 ITGB1BP2 ITGB6 ITM2A JAM2 KAZALD1 KIFBP KIR2DL3 KIT KITLG KLB KLK10 KLK6 KLRD1 LAT LAT2 LAYN LDLR LEPR LGALS8 LHB LIFR LILRB1 LILRB4 LILRB5 LPL LRP11 LRRN1 LTA LTBP2 LTBP3 LTBR LY75 LYVE1 MAD1L1 MAP2K6 MASP1 MATN2 MATN3 MB MDGA1 MEPE MERTK MESD METAP1D METRNL MFGE8 MGMT MILR1 MMP12 MMP2 MMP7 MOG MRC2 MSR1 MSTN MYOC NBN NCAM1 NCAN NCR1 NECTIN2 NEFL NF2 NFATC1 NMNAT1 NOMO1 NOTCH1 NOTCH3 NPDC1 NPM1 NPPC NPTXR NRCAM NRP2 NTF4 NTRK2 NTRK3 NXPH1 OMD OMG OPTC OSCAR PAK4 PAM PAPPA PARP1 PCDH17 PCOLCE PDCD1LG2 PDGFC PDGFRA PDGFRB PGF PI3 PIK3AP1 PILRA PILRB PLA2G10 PLAT PLXDC1 PMVK PODXL2 PON3 PPIB PPP1R2 PPP1R9B PPP3R1 PRDX1 PRDX3 PRDX5 PRELP PROC PRSS27 PRSS8 PRTG PTH1R PTK7 PTN PTPN1 PTPRF PTPRJ PTS PTX3 PVALB REG4 RELT RGMB ROBO1 ROBO2 ROR1 RPS6KB1 RTN4R SAA4 SCARA5 SCARB2 SCARF2 SELE SELL SEMA3F SEMA7A SERPINA5 SERPINA7 SERPINB6 SEZ6L2 SFRP1 SH2B3 SIGLEC10 SIGLEC6 SIGLEC7 SIRPA SIRPB1 SIRT2 SLITRK2 SMAD1 SMOC1 SMOC2 SMPD1 SNAP23 SNAP29 SORCS2 SOST SPARCL1 SPINK1 SPINT1 SPOCK1 SPP1 SPRY2 SRP14 SRPK2 SSC4D ST3GAL1 STAMBP STC1 STK4 STX6 STX8 SULT1A1 TACC3 TACSTD2 TAFA5 TANK TBCB TCN2 TDRKH TEK TFF2 TFPI TGFBI TGFBR3 THBD THBS2 THBS4 THPO THY1 TIE1 TIMP4 TINAGL1 TMPRSS15 TMPRSS5 TNC TNFRSF10B TNFRSF11A TNFRSF11B TNFRSF12A TNFRSF13B TNFRSF13C TNFRSF1A TNFRSF1B TNFRSF21 TNFRSF9 TNFSF10 TNFSF11 TNFSF12 TNFSF13B TNFSF14 TNR TNXB TOP2B TP53 TRAF2 TREM1 TREML2 TRIM5 TSLP TYRO3 ULBP2 UNC5C USP8 VASN VCAM1 VCAN VEGFD VSIG2 VSIG4 VWC2 WASF1 WASF3 WFIKKN1 WFIKKN2 WWP2 XCL1 XG YES1 ZBTB16
Column: 41398_2026_4261_MOESM3_ESM.xlsx-Qatari_CTRL_vs_Rest_CTRL-Protein_name

Genes (476): ACAN ACE2 ACP5 ACVRL1 ADAM15 ADAM22 ADAM23 ADGRB3 ADGRE2 ADGRE5 ADGRG2 ADM AGRP AIFM1 ALCAM AMBP AMIGO2 ANG ANGPT2 ANGPTL1 ANGPTL3 ANGPTL7 ANPEP ANXA11 AOC3 APEX1 APLP1 AREG ARHGAP1 ARHGEF12 ASAH2 ASGR1 AXIN1 AXL B4GALT1 B4GAT1 BACH1 BAMBI BANK1 BCAM BCAN BCR BOC BST2 C1QTNF1 CA12 CA13 CA14 CADM3 CANT1 CASP3 CBL CBLIF CCL20 CCL25 CCL27 CCN3 CD109 CD163 CD1C CD200R1 CD209 CD28 CD2AP CD300C CD300LG CD302 CD38 CD40 CD58 CD6 CD69 CD79B CD83 CD93 CDH1 CDH15 CDH17 CDH2 CDH3 CDH5 CDH6 CDNF CDON CERT1 CETN2 CHRDL2 CLEC10A CLEC11A CLEC14A CLEC1A CLEC1B CLEC4C CLEC7A CLMP CLSTN2 CLUL1 CNTN1 CNTN2 CNTN4 CNTN5 COL18A1 COL4A1 COLEC12 COMP CPA2 CPB1 CPM CR2 CRADD CRH CRISP2 CRKL CRTAC1 CRTAM CSF1 CSF2RA CST3 CST5 CST6 CTRC CTSF CTSZ CX3CL1 CXADR CXCL11 CXCL16 DAB2 DAPP1 DCBLD2 DCN DCTN1 DCTN2 DDC DECR1 DIABLO DKK3 DLK1 DNER DPP10 DPP4 DPP6 DRAXIN DSC2 DSG3 EDA2R EFEMP1 EFNA4 EGFR EIF4G1 ENG ENPP2 ENTPD5 ENTPD6 EPHA10 EPHB4 ERBIN F11 F11R F3 F7 FABP4 FABP9 FAM3B FAM3C FAS FCER2 FCN2 FCRL1 FCRL6 FETUB FGF19 FGFR2 FGR FHIT FKBP5 FLI1 FLRT2 FLT3LG FOXO1 FRZB FUCA1 FXYD5 GAL GALNT2 GAS6 GCNT1 GDF15 GDF2 GFRA1 GFRA2 GFRA3 GGT5 GHRL GLO1 GPNMB GRAP2 GRN HAO1 HAVCR1 HAVCR2 HCLS1 HEXIM1 HMOX1 HNMT HPGDS HS3ST3B1 HS6ST1 HSD11B1 HSPG2 ICA1 ICAM1 ICAM2 IDUA IFNLR1 IGF2R IGFBP2 IGFBP3 IGFBP6 IGFBP7 IGFBPL1 IGSF3 IKBKG IL10RB IL12B IL12RB1 IL15 IL17D IL17RA IL17RB IL18BP IL18R1 IL1R1 IL1R2 IL2RA IL32 IL36R IL3RA IL4R IL6R IL7R IMPA1 INHBC INPPL1 IRAK1 IRAK4 ISLR2 ITGA5 ITGB1BP2 ITGB6 ITM2A JAM2 KAZALD1 KIFBP KIT KITLG KLB KLK10 KLK6 KLRD1 LAT LAT2 LAYN LDLR LEPR LGALS8 LHB LIFR LPL LRP11 LRRN1 LTBP2 LTBP3 LTBR LY75 LYVE1 MAD1L1 MAP2K6 MASP1 MATN2 MATN3 MB MDGA1 MEPE MERTK MESD METAP1D MFGE8 MGMT MILR1 MMP12 MMP2 MMP7 MRC2 MSR1 MSTN MYOC NBN NCAM1 NCAN NECTIN2 NEFL NF2 NFATC1 NMNAT1 NOTCH1 NOTCH3 NPDC1 NPM1 NPPC NPTXR NRCAM NRP2 NTF4 NTRK2 NTRK3 NXPH1 OMD OMG OPTC PAK4 PAM PAPPA PARP1 PCDH17 PCOLCE PDCD1LG2 PDGFC PDGFRA PDGFRB PGF PI3 PIK3AP1 PILRA PILRB PLAT PLXDC1 PMVK PODXL2 PON3 PPIB PPP1R2 PPP1R9B PPP3R1 PRDX1 PRDX3 PRDX5 PRELP PROC PRSS27 PRSS8 PRTG PTH1R PTK7 PTN PTPN1 PTPRF PTPRJ PTS PTX3 REG4 RELT RGMB ROBO1 ROBO2 ROR1 RPS6KB1 RTN4R SAA4 SCARA5 SCARB2 SCARF2 SELE SELL SEMA3F SERPINA5 SERPINA7 SERPINB6 SEZ6L2 SFRP1 SH2B3 SIGLEC10 SIGLEC6 SIGLEC7 SIRPA SIRPB1 SLITRK2 SMAD1 SMOC1 SMOC2 SMPD1 SNAP23 SNAP29 SORCS2 SOST SPARCL1 SPINK1 SPINT1 SPOCK1 SPP1 SPRY2 SRP14 SRPK2 SSC4D ST3GAL1 STAMBP STC1 STK4 STX6 STX8 SULT1A1 TACC3 TACSTD2 TAFA5 TANK TBCB TCN2 TDRKH TEK TFF2 TFPI TGFBI TGFBR3 THBD THBS2 THBS4 THPO THY1 TIE1 TIMP4 TINAGL1 TMPRSS15 TMPRSS5 TNC TNFRSF10B TNFRSF11A TNFRSF11B TNFRSF12A TNFRSF13B TNFRSF13C TNFRSF1A TNFRSF1B TNFRSF21 TNFRSF9 TNFSF10 TNFSF11 TNFSF12 TNFSF13B TNFSF14 TNR TOP2B TP53 TRAF2 TREM1 TREML2 TRIM5 TSLP TYRO3 ULBP2 UNC5C USP8 VCAM1 VCAN VEGFD VSIG2 VSIG4 VWC2 WASF1 WASF3 WFIKKN1 WFIKKN2 WWP2 XCL1 XG YES1 ZBTB16
Column: 41398_2026_4261_MOESM3_ESM.xlsx-Qatari_CTRL_vs_Rest_CTRL-Ensembl_ID

Genes (16): CADM3 CCL16 CNTNAP2 FGFR2 GLO1 HAGH MATN3 MERTK NCR1 NF2 NPDC1 NPM1 PIK3AP1 TGFBI UNC5C VWC2
Column: 41398_2026_4261_MOESM3_ESM.xlsx-Syrian_CTRL_vs_Rest_CTRL-Protein_name

Genes (13): CADM3 FGFR2 GLO1 HAGH MATN3 MERTK NF2 NPDC1 NPM1 PIK3AP1 TGFBI UNC5C VWC2
Column: 41398_2026_4261_MOESM3_ESM.xlsx-Syrian_CTRL_vs_Rest_CTRL-Ensembl_ID

Genes (82): ADA ADGRG1 AGR2 ALDH3A1 AMN ATP6AP2 BAMBI BID BMP6 BTC CA12 CA14 CALCA CALR CES2 CLEC1A CNTN2 CSNK1D CXCL1 CXCL11 CXCL5 CXCL6 DPP6 EDIL3 EGFL7 ENAH ENTPD2 ENTPD6 EPO FABP9 FES FGR FKBP1B FOSB FUT8 GALNT10 HAVCR1 IL2RB ITGB1BP1 LRP1 LTA4H MAEA MAGED1 MAX METAP1 MVK NBN NCF2 NOS3 NPPC NUB1 NUCB2 NXPH1 OMG PDCD1 PDCD1LG2 PDGFC PDP1 PGF PLXDC1 PON2 PPM1B PRKRA PSMA1 PTK7 PTN PTPRJ PXN RARRES1 RASA1 RASSF2 RCOR1 RRM2B SIRT5 SLAMF7 ST3GAL1 STXBP3 TIGAR TMPRSS15 TNNI3 VASH1 WAS
Column: 41398_2026_4261_MOESM3_ESM.xlsx-Sudanese_ASD_vs_Rest_ASD-Protein_name

Genes (81): ADA ADGRG1 AGR2 ALDH3A1 AMN ATP6AP2 BAMBI BID BMP6 BTC CA12 CA14 CALCA CALR CES2 CLEC1A CNTN2 CSNK1D CXCL1 CXCL11 CXCL5 CXCL6 DPP6 EDIL3 EGFL7 ENAH ENTPD2 ENTPD6 EPO FABP9 FES FGR FKBP1B FOSB FUT8 GALNT10 HAVCR1 IL2RB ITGB1BP1 LRP1 LTA4H MAEA MAGED1 MAX METAP1 MVK NBN NCF2 NOS3 NPPC NUB1 NUCB2 NXPH1 OMG PDCD1LG2 PDGFC PDP1 PGF PLXDC1 PON2 PPM1B PRKRA PSMA1 PTK7 PTN PTPRJ PXN RARRES1 RASA1 RASSF2 RCOR1 RRM2B SIRT5 SLAMF7 ST3GAL1 STXBP3 TIGAR TMPRSS15 TNNI3 VASH1 WAS
Column: 41398_2026_4261_MOESM3_ESM.xlsx-Sudanese_ASD_vs_Rest_ASD-Ensembl_ID

Genes (538): ACAN ACE2 ACP5 ACVRL1 ADAM15 ADAM22 ADAM23 ADGRB3 ADGRE2 ADGRE5 ADGRG2 ADM AGER AGRP AIFM1 ALCAM AMBP AMIGO2 ANG ANGPT2 ANGPTL1 ANGPTL3 ANPEP ANXA11 AOC3 APEX1 APLP1 APOM ARHGAP1 ARHGEF12 ASAH2 ASGR1 AXIN1 AXL B4GALT1 B4GAT1 BACH1 BAMBI BANK1 BCAM BCAN BCR BMP6 BOC BST2 C1QTNF1 C2 CA12 CA13 CA14 CADM3 CALCA CANT1 CASP3 CBL CBLIF CCL14 CCL15 CCL16 CCL18 CCL21 CCL27 CCN3 CD109 CD1C CD200R1 CD209 CD28 CD2AP CD300C CD300LG CD302 CD33 CD38 CD58 CD6 CD69 CD74 CD79B CD83 CD93 CDH1 CDH15 CDH17 CDH2 CDH3 CDH5 CDH6 CDNF CDON CERT1 CETN2 CFHR5 CHRDL2 CLEC10A CLEC11A CLEC14A CLEC1A CLEC4A CLEC4C CLEC4G CLSTN1 CLSTN2 CLSTN3 CLUL1 CNTN1 CNTN2 CNTN4 CNTN5 CNTNAP2 COL18A1 COL4A1 COLEC12 COMP CPB1 CPM CR2 CRADD CRH CRIM1 CRISP2 CRKL CRTAC1 CRTAM CSF1 CSF2RA CST3 CST5 CST6 CTRC CTSC CTSF CTSL CTSO CTSZ CX3CL1 CXADR CXCL16 DAPP1 DCBLD2 DCN DCTN1 DCTN2 DDR1 DECR1 DFFA DKK3 DKKL1 DLK1 DNER DPEP1 DPEP2 DPP10 DPP4 DPP6 DRAXIN DSC2 DSG3 DSG4 EDA2R EFEMP1 EFNA4 EGFR EIF4G1 ENG ENPP2 ENTPD5 ENTPD6 EPHA10 EPHB4 ERBIN EZR F11 F11R F3 F7 FABP4 FABP9 FAM3B FAM3C FAP FAS FCER2 FCN2 FCRL1 FCRL2 FCRL6 FETUB FGF19 FGF23 FGF5 FGFR2 FGR FKBP5 FLI1 FLRT2 FLT3LG FOXO1 FRZB FSTL3 FUCA1 GAL GALNT10 GALNT2 GAS6 GCNT1 GDF15 GDF2 GFRA1 GFRA2 GFRA3 GGT5 GHRL GLO1 GPC5 GPNMB GRAP2 GRN HAVCR1 HCLS1 HEXIM1 HGF HMOX1 HMOX2 HNMT HPGDS HS3ST3B1 HS6ST1 HSD11B1 HSPG2 ICA1 ICAM1 ICAM2 IDUA IFNLR1 IGF2R IGFBP3 IGFBP6 IGFBP7 IGFBPL1 IGSF3 IKBKG IL10RB IL12B IL15 IL17D IL17RB IL18BP IL18R1 IL1R1 IL1R2 IL32 IL36R IL3RA IL4R IL5RA IL6R IL7R ILKAP IMPA1 INHBC INPPL1 IRAK1 IRAK4 ISLR2 ITGA11 ITGA5 ITGB1 ITGB1BP2 ITGB6 ITM2A JAM2 KAZALD1 KIFBP KIR2DL3 KIT KITLG KLB KLK10 KLK6 KLRD1 LAIR2 LAT LAT2 LAYN LDLR LEP LEPR LGALS8 LIFR LILRA5 LILRB1 LILRB4 LILRB5 LPL LRP11 LRRN1 LTA LTBP3 LTBR LY75 LYVE1 MAD1L1 MAP2K6 MASP1 MATN2 MATN3 MB MDGA1 MEGF9 MEPE MERTK MESD METAP1D METRNL MFGE8 MGMT MILR1 MMP12 MMP2 MMP3 MMP7 MOG MRC2 MSR1 MSTN MYOC NAAA NBN NCAM1 NCAN NCF2 NCR1 NECTIN2 NFATC1 NFKBIE NID1 NID2 NMNAT1 NOMO1 NOTCH1 NOTCH3 NPDC1 NPM1 NPPC NPTXR NRCAM NRP2 NTF3 NTF4 NTRK2 NTRK3 NXPH1 OMD OMG OPTC OSCAR PAK4 PAM PAMR1 PAPPA PARP1 PCDH17 PCOLCE PDCD1LG2 PDGFRA PDGFRB PEAR1 PFKM PGF PHOSPHO1 PI3 PIK3AP1 PILRB PLA2G10 PLAT PLAUR PLIN1 PLXDC1 PLXNB1 PMVK PODXL2 PON2 PPP1R2 PPP1R9B PPP3R1 PRDX1 PRDX3 PRDX5 PRELP PROC PROK1 PRSS2 PRSS27 PRSS8 PRTG PSIP1 PTH1R PTK7 PTN PTPN1 PTPN6 PTPRF PTPRJ PTS PTX3 PVALB QPCT RARRES2 REG4 RELT RGMB ROBO1 ROBO2 ROR1 RPS6KB1 RSPO1 RTN4R S100A12 SAA4 SCARA5 SCARB2 SCARF2 SDC4 SELE SELL SEMA3F SEMA7A SERPINA5 SERPINA7 SERPINB6 SEZ6L2 SFRP1 SH2B3 SH2D1A SIGLEC6 SIGLEC7 SIGLEC9 SIRPA SIRPB1 SIRT2 SLITRK2 SLITRK6 SMAD1 SMOC1 SMOC2 SMPD1 SNAP29 SORCS2 SORT1 SOST SPARCL1 SPINK1 SPINT1 SPOCK1 SPP1 SPRY2 SRP14 SRPK2 SSC4D ST3GAL1 STAMBP STC1 STK4 STX6 STX8 SULT1A1 TACC3 TACSTD2 TAFA5 TANK TBCB TCN2 TDRKH TEK TFF2 TFPI TGFBI TGFBR3 THBD THBS2 THBS4 THPO THY1 TIE1 TIMD4 TIMP1 TIMP4 TINAGL1 TMPRSS15 TMPRSS5 TNC TNF TNFRSF10B TNFRSF11A TNFRSF11B TNFRSF12A TNFRSF13B TNFRSF13C TNFRSF1A TNFRSF21 TNFRSF9 TNFSF10 TNFSF11 TNFSF12 TNFSF13B TNR TNXB TOP2B TP53 TPP1 TPPP3 TPSAB1 TRAF2 TRIM21 TRIM5 TYRO3 ULBP2 UNC5C USP8 VASN VCAM1 VCAN VEGFA VEGFD VSIG2 VSIG4 VWC2 VWF WASF1 WASF3 WFIKKN1 WFIKKN2 WWP2 XCL1 XG YES1 ZBTB16
Column: 41398_2026_4261_MOESM3_ESM.xlsx-Qatari_ASD_vs_Qatari_CTRL-Protein_name

Genes (505): ACAN ACE2 ACP5 ACVRL1 ADAM15 ADAM22 ADAM23 ADGRB3 ADGRE2 ADGRE5 ADGRG2 ADM AGRP AIFM1 ALCAM AMBP AMIGO2 ANG ANGPT2 ANGPTL1 ANGPTL3 ANPEP ANXA11 AOC3 APEX1 APLP1 ARHGAP1 ARHGEF12 ASAH2 ASGR1 AXIN1 AXL B4GALT1 B4GAT1 BACH1 BAMBI BANK1 BCAM BCAN BCR BMP6 BOC BST2 C1QTNF1 CA12 CA13 CA14 CADM3 CALCA CANT1 CASP3 CBL CBLIF CCL21 CCL27 CCN3 CD109 CD1C CD200R1 CD209 CD28 CD2AP CD300C CD300LG CD302 CD33 CD38 CD58 CD6 CD69 CD74 CD79B CD83 CD93 CDH1 CDH15 CDH17 CDH2 CDH3 CDH5 CDH6 CDNF CDON CERT1 CETN2 CFHR5 CHRDL2 CLEC10A CLEC11A CLEC14A CLEC1A CLEC4A CLEC4C CLEC4G CLSTN1 CLSTN2 CLUL1 CNTN1 CNTN2 CNTN4 CNTN5 COL18A1 COL4A1 COLEC12 COMP CPB1 CPM CR2 CRADD CRH CRISP2 CRKL CRTAC1 CRTAM CSF1 CSF2RA CST3 CST5 CST6 CTRC CTSC CTSF CTSL CTSZ CX3CL1 CXADR CXCL16 DAPP1 DCBLD2 DCN DCTN1 DCTN2 DECR1 DFFA DKK3 DKKL1 DLK1 DNER DPEP1 DPEP2 DPP10 DPP4 DPP6 DRAXIN DSC2 DSG3 DSG4 EDA2R EFEMP1 EFNA4 EGFR EIF4G1 ENG ENPP2 ENTPD5 ENTPD6 EPHA10 EPHB4 ERBIN EZR F11 F11R F3 F7 FABP4 FABP9 FAM3B FAM3C FAP FAS FCER2 FCN2 FCRL1 FCRL2 FCRL6 FETUB FGF19 FGF23 FGF5 FGFR2 FGR FKBP5 FLI1 FLRT2 FLT3LG FOXO1 FRZB FSTL3 FUCA1 GAL GALNT10 GALNT2 GAS6 GCNT1 GDF15 GDF2 GFRA1 GFRA2 GFRA3 GGT5 GHRL GLO1 GPC5 GPNMB GRAP2 GRN HAVCR1 HCLS1 HEXIM1 HGF HMOX1 HNMT HPGDS HS3ST3B1 HS6ST1 HSD11B1 HSPG2 ICA1 ICAM1 ICAM2 IDUA IFNLR1 IGF2R IGFBP3 IGFBP6 IGFBP7 IGFBPL1 IGSF3 IKBKG IL10RB IL12B IL15 IL17D IL17RB IL18BP IL18R1 IL1R1 IL1R2 IL32 IL36R IL3RA IL4R IL5RA IL6R IL7R ILKAP IMPA1 INHBC INPPL1 IRAK1 IRAK4 ISLR2 ITGA11 ITGA5 ITGB1 ITGB1BP2 ITGB6 ITM2A JAM2 KAZALD1 KIFBP KIT KITLG KLB KLK10 KLK6 KLRD1 LAT LAT2 LAYN LDLR LEP LEPR LGALS8 LIFR LPL LRP11 LRRN1 LTBP3 LTBR LY75 LYVE1 MAD1L1 MAP2K6 MASP1 MATN2 MATN3 MB MDGA1 MEGF9 MEPE MERTK MESD METAP1D MFGE8 MGMT MILR1 MMP12 MMP2 MMP3 MMP7 MRC2 MSR1 MSTN MYOC NAAA NBN NCAM1 NCAN NCF2 NECTIN2 NFATC1 NFKBIE NID1 NID2 NMNAT1 NOTCH1 NOTCH3 NPDC1 NPM1 NPPC NPTXR NRCAM NRP2 NTF3 NTF4 NTRK2 NTRK3 NXPH1 OMD OMG OPTC PAK4 PAM PAMR1 PAPPA PARP1 PCDH17 PCOLCE PDCD1LG2 PDGFRA PDGFRB PEAR1 PFKM PGF PHOSPHO1 PI3 PIK3AP1 PILRB PLAT PLAUR PLIN1 PLXDC1 PLXNB1 PMVK PODXL2 PON2 PPP1R2 PPP1R9B PPP3R1 PRDX1 PRDX3 PRDX5 PRELP PROC PROK1 PRSS27 PRSS8 PRTG PSIP1 PTH1R PTK7 PTN PTPN1 PTPN6 PTPRF PTPRJ PTS PTX3 QPCT RARRES2 REG4 RELT RGMB ROBO1 ROBO2 ROR1 RPS6KB1 RSPO1 RTN4R S100A12 SAA4 SCARA5 SCARB2 SCARF2 SDC4 SELE SELL SEMA3F SERPINA5 SERPINA7 SERPINB6 SEZ6L2 SFRP1 SH2B3 SH2D1A SIGLEC6 SIGLEC7 SIGLEC9 SIRPA SIRPB1 SLITRK2 SLITRK6 SMAD1 SMOC1 SMOC2 SMPD1 SNAP29 SORCS2 SORT1 SOST SPARCL1 SPINK1 SPINT1 SPOCK1 SPP1 SPRY2 SRP14 SRPK2 SSC4D ST3GAL1 STAMBP STC1 STK4 STX6 STX8 SULT1A1 TACC3 TACSTD2 TAFA5 TANK TBCB TCN2 TDRKH TEK TFF2 TFPI TGFBI TGFBR3 THBD THBS2 THBS4 THPO THY1 TIE1 TIMD4 TIMP1 TIMP4 TINAGL1 TMPRSS15 TMPRSS5 TNC TNFRSF10B TNFRSF11A TNFRSF11B TNFRSF12A TNFRSF13B TNFRSF13C TNFRSF1A TNFRSF21 TNFRSF9 TNFSF10 TNFSF11 TNFSF12 TNFSF13B TNR TOP2B TP53 TPP1 TPPP3 TPSAB1 TRAF2 TRIM21 TRIM5 TYRO3 ULBP2 UNC5C USP8 VCAM1 VCAN VEGFA VEGFD VSIG2 VSIG4 VWC2 VWF WASF1 WASF3 WFIKKN1 WFIKKN2 WWP2 XCL1 XG YES1 ZBTB16
Column: 41398_2026_4261_MOESM3_ESM.xlsx-Qatari_ASD_vs_Qatari_CTRL-Ensembl_ID

Genes (518): ACAN ACE2 ACP5 ACVRL1 ADAM15 ADAM22 ADAM23 ADGRB3 ADGRE2 ADGRE5 ADGRG2 ADM AGER AGRP AIFM1 ALCAM AMBP AMIGO2 ANG ANGPT2 ANGPTL1 ANGPTL3 ANPEP ANXA11 AOC3 APEX1 APLP1 APOM ARHGAP1 ARHGEF12 ASAH2 ASGR1 AXIN1 AXL B4GALT1 B4GAT1 BACH1 BAMBI BANK1 BCAM BCAN BCR BMP6 BOC BST2 C1QTNF1 C2 CA12 CA13 CA14 CADM3 CALCA CANT1 CASP3 CBL CBLIF CCL14 CCL15 CCL16 CCL18 CCL21 CCL27 CCN3 CD109 CD1C CD200R1 CD209 CD28 CD2AP CD300C CD300LG CD302 CD38 CD58 CD6 CD69 CD74 CD79B CD83 CD93 CDH1 CDH17 CDH2 CDH3 CDH5 CDH6 CDNF CDON CERT1 CETN2 CFHR5 CHRDL2 CLEC10A CLEC11A CLEC14A CLEC1A CLEC4A CLEC4C CLEC4G CLSTN1 CLSTN2 CLSTN3 CLUL1 CNTN1 CNTN2 CNTN4 CNTN5 CNTNAP2 COL18A1 COL4A1 COLEC12 COMP CPB1 CPM CR2 CRADD CRH CRIM1 CRISP2 CRKL CRTAC1 CRTAM CSF1 CSF2RA CST3 CST6 CTRC CTSC CTSF CTSL CTSO CTSZ CX3CL1 CXADR CXCL16 DAPP1 DCBLD2 DCN DCTN1 DCTN2 DDR1 DECR1 DFFA DKK3 DLK1 DNER DPEP1 DPEP2 DPP10 DPP4 DPP6 DRAXIN DSC2 DSG3 DSG4 EDA2R EFEMP1 EFNA4 EGFR EIF4G1 ENG ENPP2 ENTPD5 ENTPD6 EPHA10 EPHB4 ERBIN EZR F11 F11R F3 F7 FABP4 FABP9 FAM3B FAM3C FAP FAS FCER2 FCN2 FCRL1 FCRL2 FCRL6 FETUB FGF19 FGF23 FGF5 FGFR2 FGR FKBP5 FLI1 FLRT2 FLT3LG FOXO1 FRZB FSTL3 FUCA1 GAL GALNT10 GALNT2 GAS6 GCNT1 GDF15 GFRA1 GFRA2 GFRA3 GGT5 GHRL GLO1 GPC5 GPNMB GRAP2 GRN HAVCR1 HCLS1 HEXIM1 HGF HMOX1 HMOX2 HNMT HPGDS HS3ST3B1 HS6ST1 HSD11B1 HSPG2 ICA1 ICAM1 ICAM2 IDUA IFNLR1 IGF2R IGFBP3 IGFBP6 IGFBP7 IGFBPL1 IGSF3 IKBKG IL10RB IL12B IL15 IL17D IL17RB IL18BP IL18R1 IL1R1 IL1R2 IL32 IL36R IL3RA IL4R IL5RA IL6R IL7R ILKAP IMPA1 INHBC INPPL1 IRAK1 IRAK4 ISLR2 ITGA11 ITGA5 ITGB1 ITGB1BP2 ITGB6 ITM2A JAM2 KAZALD1 KIFBP KIR2DL3 KIT KITLG KLB KLK10 KLK6 KLRD1 LAIR2 LAT LAT2 LAYN LDLR LEP LEPR LGALS8 LIFR LILRA5 LILRB1 LILRB4 LILRB5 LPL LRP11 LRRN1 LTA LTBP3 LTBR LY75 LYVE1 MAD1L1 MAP2K6 MASP1 MATN2 MATN3 MB MDGA1 MEGF9 MEPE MERTK MESD METAP1D METRNL MFGE8 MGMT MILR1 MMP12 MMP2 MMP3 MOG MRC2 MSR1 MSTN MYOC NAAA NBN NCAM1 NCAN NCF2 NCR1 NECTIN2 NFATC1 NFKBIE NID1 NOMO1 NOTCH1 NOTCH3 NPDC1 NPTXR NRCAM NRP2 NTF3 NTF4 NTRK2 NTRK3 NXPH1 OMD OMG OSCAR PAK4 PAM PAMR1 PAPPA PARP1 PCOLCE PDCD1LG2 PDGFRA PDGFRB PEAR1 PFKM PGF PHOSPHO1 PI3 PIK3AP1 PILRB PLA2G10 PLAT PLAUR PLIN1 PLXDC1 PLXNB1 PMVK PODXL2 PPP1R2 PPP1R9B PPP3R1 PRDX1 PRDX3 PRDX5 PRELP PROC PROK1 PRSS2 PRSS8 PRTG PSIP1 PTH1R PTK7 PTPN1 PTPN6 PTPRF PTPRJ PTS PTX3 PVALB QPCT RARRES2 REG4 RELT RGMB ROBO1 ROBO2 ROR1 RPS6KB1 RSPO1 RTN4R S100A12 SAA4 SCARA5 SCARB2 SCARF2 SELE SELL SEMA3F SEMA7A SERPINA5 SERPINA7 SERPINB6 SEZ6L2 SH2B3 SH2D1A SIGLEC6 SIGLEC7 SIGLEC9 SIRPA SIRPB1 SIRT2 SLITRK2 SLITRK6 SMAD1 SMOC1 SMPD1 SNAP29 SORCS2 SORT1 SOST SPARCL1 SPINK1 SPINT1 SPOCK1 SPP1 SPRY2 SRPK2 ST3GAL1 STAMBP STC1 STK4 STX6 STX8 SULT1A1 TACC3 TACSTD2 TAFA5 TANK TBCB TCN2 TDRKH TEK TFF2 TFPI TGFBI TGFBR3 THBD THBS2 THBS4 THPO THY1 TIE1 TIMD4 TIMP1 TIMP4 TINAGL1 TMPRSS15 TMPRSS5 TNC TNF TNFRSF10B TNFRSF11A TNFRSF11B TNFRSF12A TNFRSF13B TNFRSF13C TNFRSF1A TNFRSF21 TNFRSF9 TNFSF10 TNFSF11 TNFSF12 TNFSF13B TNR TNXB TOP2B TP53 TPP1 TPPP3 TPSAB1 TRAF2 TRIM21 TRIM5 TYRO3 ULBP2 UNC5C USP8 VASN VCAM1 VCAN VEGFA VEGFD VSIG2 VSIG4 VWC2 VWF WASF1 WASF3 WFIKKN1 WFIKKN2 WWP2 XCL1 XG YES1 ZBTB16
Column: 41398_2026_4261_MOESM3_ESM.xlsx-Unique_and_common_markers-Unique_Qatari_markers

Genes (13): APP BGN CCL5 CPXM1 CXCL1 DEFB4B HAGH HBEGF MMP10 PDGFA SERPINA9 SERPINE1 TGFB1
Column: 41398_2026_4261_MOESM3_ESM.xlsx-Unique_and_common_markers-Unique_whole_cohort_markers

Genes (20): CD33 CDH15 CST5 DKKL1 GDF2 MMP7 NID2 NMNAT1 NPM1 NPPC OPTC PCDH17 PON2 PRSS27 PTN SDC4 SFRP1 SMOC2 SRP14 SSC4D
Column: 41398_2026_4261_MOESM3_ESM.xlsx-Unique_and_common_markers-Common_markers

Genes (287): ACE2 ACP5 ACVRL1 ADAM15 ADAM22 ADAMTS13 ADGRE2 AGER ALCAM AMIGO2 ANG ANGPTL1 ANPEP AOC3 APEX1 APOM APP AXL BCAN BGN BMP6 BOC C1QTNF1 C2 CA12 CA14 CANT1 CCL14 CCL18 CCL19 CCL5 CD164 CD1C CD200R1 CD33 CD38 CD46 CD93 CDH15 CDH2 CDH3 CDH6 CDHR5 CDNF CDON CEACAM8 CFHR5 CLEC10A CLEC11A CLEC1A CLEC4A CLEC4G CLSTN1 CLSTN3 CNTN2 CNTN5 CNTNAP2 COCH COL18A1 COL4A1 COMP CPB1 CPM CPXM1 CSF1 CST3 CST5 CTSL CX3CL1 CXADR CXCL1 CXCL12 CXCL16 DCBLD2 DCN DDR1 DEFB4B DKK1 DKKL1 DNER DPP10 DPP4 DPP6 DSG3 EDA2R EFEMP1 EFNA4 EGFL7 ENAH ENG ENTPD6 EPHB4 F3 F7 FAP FCGR2B FCN2 FCRL1 FCRL2 FGF5 FGFR2 FLRT2 FLT3LG FRZB FSTL3 GAL GAS6 GDF2 GDNF GFRA1 GFRA3 GGT5 GHRL GPC5 GPNMB HAGH HAVCR1 HBEGF HGF HPGDS HS6ST1 HSP90B1 HSPG2 IGF2R IGFBP6 IGSF3 IL10RB IL17D IL17RB IL18R1 IL1R1 IL33 IL4R IL5RA IL6R ILKAP ISLR2 ITGA11 ITGA5 ITGB6 ITM2A JAM2 KAZALD1 KITLG KLK10 LAYN LDLR LIFR LILRA5 LILRB5 LPL LRP11 LRRN1 MASP1 MATN3 MB MEGF9 METRNL MFAP5 MILR1 MMP10 MMP12 MMP3 MMP7 MOG MRC2 MSTN MYOC NCAN NECTIN2 NID1 NID2 NMNAT1 NOS3 NOTCH1 NOTCH3 NPDC1 NPM1 NPPC NRCAM NRP1 NRP2 NTF3 NTRK2 NTRK3 OMG OPTC PAM PARP1 PCDH17 PCOLCE PDCD1 PDGFA PDGFRA PDGFRB PGF PHOSPHO1 PIGR PLA2G7 PLAT PLAUR PLXDC1 PLXNB1 PLXNB2 PODXL2 PON2 PRELP PROC PRSS2 PRSS27 PRSS8 PRTG PSIP1 PTH1R PTK7 PTN PTPRF PTPRS QPCT RARRES2 REG4 REN RGMB ROBO1 ROBO2 ROR1 RSPO1 RTN4R SAA4 SCARA5 SCARF2 SDC4 SELE SERPINA5 SERPINA9 SERPINE1 SEZ6L2 SFRP1 SLITRK2 SMOC1 SMOC2 SORCS2 SORT1 SOST SPARCL1 SPINT1 SPOCK1 SRP14 SSC4D ST3GAL1 SULT2A1 TACSTD2 TAFA5 TEK TGFA TGFBI TGFBR3 THBD THBS2 THBS4 THPO THY1 TIMP1 TMPRSS5 TNC TNFRSF10B TNFRSF11A TNFRSF12A TNFRSF13C TNFRSF21 TNFRSF9 TNFSF11 TNFSF12 TNR TNXB TRIM21 TYRO3 ULBP2 UNC5C VASN VCAN VEGFA VEGFD VWC2 WASF3 WNT9A XG
Column: 41398_2026_4261_MOESM4_ESM.xlsx-ASD_vs_CTRL_No_FC_filter-Protein_name

Genes (267): ACE2 ACP5 ACVRL1 ADAM15 ADAM22 ADGRE2 ALCAM AMIGO2 ANG ANGPTL1 ANPEP AOC3 APEX1 APP AXL BCAN BGN BMP6 BOC C1QTNF1 CA12 CA14 CANT1 CCL19 CD164 CD1C CD200R1 CD33 CD38 CD46 CD93 CDH15 CDH2 CDH3 CDH6 CDNF CDON CEACAM8 CFHR5 CLEC10A CLEC11A CLEC1A CLEC4A CLEC4G CLSTN1 CNTN2 CNTN5 COCH COL18A1 COL4A1 COMP CPB1 CPM CPXM1 CSF1 CST3 CST5 CTSL CX3CL1 CXADR CXCL1 CXCL12 CXCL16 DCBLD2 DCN DKK1 DKKL1 DNER DPP10 DPP4 DPP6 DSG3 EDA2R EFEMP1 EFNA4 EGFL7 ENAH ENG ENTPD6 EPHB4 F3 F7 FAP FCGR2B FCN2 FCRL1 FCRL2 FGF5 FGFR2 FLRT2 FLT3LG FRZB FSTL3 GAL GAS6 GDF2 GDNF GFRA1 GFRA3 GGT5 GHRL GPC5 GPNMB HAGH HAVCR1 HBEGF HGF HPGDS HS6ST1 HSP90B1 HSPG2 IGF2R IGFBP6 IGSF3 IL10RB IL17D IL17RB IL18R1 IL1R1 IL33 IL4R IL5RA IL6R ILKAP ISLR2 ITGA11 ITGA5 ITGB6 ITM2A JAM2 KAZALD1 KITLG KLK10 LAYN LDLR LIFR LPL LRP11 LRRN1 MASP1 MATN3 MB MEGF9 MFAP5 MILR1 MMP10 MMP12 MMP3 MMP7 MRC2 MSTN MYOC NCAN NECTIN2 NID1 NID2 NMNAT1 NOS3 NOTCH1 NOTCH3 NPDC1 NPM1 NPPC NRCAM NRP1 NRP2 NTF3 NTRK2 NTRK3 OMG OPTC PAM PARP1 PCDH17 PCOLCE PDGFA PDGFRA PDGFRB PGF PHOSPHO1 PIGR PLA2G7 PLAT PLAUR PLXDC1 PLXNB1 PLXNB2 PODXL2 PON2 PRELP PROC PRSS27 PRSS8 PRTG PSIP1 PTH1R PTK7 PTN PTPRF PTPRS QPCT RARRES2 REG4 REN RGMB ROBO1 ROBO2 ROR1 RSPO1 RTN4R SAA4 SCARA5 SCARF2 SDC4 SELE SERPINA5 SERPINA9 SERPINE1 SEZ6L2 SFRP1 SLITRK2 SMOC1 SMOC2 SORCS2 SORT1 SOST SPARCL1 SPINT1 SPOCK1 SRP14 SSC4D ST3GAL1 SULT2A1 TACSTD2 TAFA5 TEK TGFA TGFBI TGFBR3 THBD THBS2 THBS4 THPO THY1 TIMP1 TMPRSS5 TNC TNFRSF10B TNFRSF11A TNFRSF12A TNFRSF13C TNFRSF21 TNFRSF9 TNFSF11 TNFSF12 TNR TRIM21 TYRO3 ULBP2 UNC5C VCAN VEGFA VEGFD VWC2 WASF3 WNT9A XG
Column: 41398_2026_4261_MOESM4_ESM.xlsx-ASD_vs_CTRL_No_FC_filter-Ensembl_ID

Paper: PMC13635183 (part 1 of 2)
